Paper: PMC12030793
Gene lists read by software from the paper's tables and supplementary files (Rummagene). Names were converted to human gene symbols, whatever the organism studied; row order is not kept.

Column: toxins-17-00174.nxml-Table_2-Gene
Genes (5): TNFSF10 BCL6 FOXO3 CASP3 GAPDH
